Paper: PMC11088169
Gene lists read by software from the paper's tables and supplementary files (Rummagene). Names were converted to human gene symbols, whatever the organism studied; row order is not kept.

Column: 12902_2024_1586_MOESM1_ESM.pdf-0-Unnamed_0
Genes (25): AKT1, ALK, APC, ATM, AXIN1, BMPR1A, BRAF, BRCA1, BRCA2, CCNE1, CDH1, CDK4, CDK6, CDKN2A, CDKN2B, CDKN2C, CHEK1, CHEK2, CPAMD8, CTNNB1, CYP1B1, CYP2D6, DDX3X, DICER1, DISP2

Column: 12902_2024_1586_MOESM1_ESM.pdf-0-Unnamed_1
Genes (14): ROS1, SF3B1, SMAD4, SMARCA4, SPOP, STK11, TERT, TIRAP, TP53, TSHR, UGT1A1, VHL, XRCC1, ZNF148

Column: 12902_2024_1586_MOESM1_ESM.pdf-0-Fusion_Kinase_Domain_9
Genes (9): ALK, BRAF, IGF2BP3, NTRK1, NTRK2, NTRK3, PPARG, RET, ROS1

Column: 12902_2024_1586_MOESM1_ESM.pdf-1-Gene_variation
Genes (11): ALK, APC, ATM, BRAF, BRCA1, BRCA2, DISP2, MCAT, POLE, RELN, RET

Column: 12902_2024_1586_MOESM2_ESM.xlsx-Genomic_data-Gene
Genes (55): ALK, APC, ATM, AXIN1, BRAF, BRCA1, BRCA2, CDH1, CDKN2C, CHEK2, CPAMD8, CTNNB1, CYP2D6, DICER1, DISP2, DOCK9, EGFR, EPCAM, ERBB2, ERCC2, FBXW7, FGFR1, HRAS, IDH1, JAK2, KDM6B, KIT, KRAS, MDC1, MLH1, MSH2, MSH6, MUTYH, NF1, NF2, NRAS, NRG3, NTRK1, NTRK2, PIK3CA, PMS2, POLE, PPM1D, RB1, RBM10, RELN, RET, ROS1, SF3B1, STK11, TERT, TIRAP, TP53, TSHR, XRCC1

Column: 12902_2024_1586_MOESM2_ESM.xlsx-Gene_fusion-Gene1
Genes (10): ALK, CCDC6, ETV6, LRP1B, NTRK3, PARG, PPP1R21, RET, TIMM23B, TRIM24

Column: 12902_2024_1586_MOESM2_ESM.xlsx-Gene_fusion-Gene2
Genes (11): ADARB2, CCDC6, ETV6, GOLGA5, NRBF2, NTRK3, RET, RNF130, STRN, TIMM23, ZNF22
